Gene lists read by software from the paper's tables and supplementary files (Rummagene). Names were converted to human gene symbols, whatever the organism studied; row order is not kept.

Genes (18): AKR1C1, ALOXE3, ATP5MC3, CDKN1A, CYBB, FBXW7, FTH1, HMGB1, JUN, LPCAT3, MTDH, MTOR, PGD, PROM2, SLC38A1, STEAP3, TMBIM4, TP53
Column: Data_Sheet_1.docx-0-ABCC1
Caption: database and the previous studies (14, 29–31). The details of FRGs are shown in **Supplementary Table 1**  Click here for additional data file

Genes (18): AKR1C2, ANO6, BACH1, CHMP5, DNAJB6, FLT3, FTMT, HMOX1, LAMP2, LPIN1, MUC1, MYB, PHKG2, RB1, SNX4, STEAP3, TP63, ULK1
Column: Data_Sheet_1.docx-0-ACO1
Caption: database and the previous studies (14, 29–31). The details of FRGs are shown in **Supplementary Table 1**  Click here for additional data file

Genes (17): AKR1C3, ATF3, BAP1, CHMP6, DPP4, G6PD, GCH1, HRAS, MAPK14, NCOA4, NF2, PIK3CA, SCD, SOCS1, STEAP3, ULK2, ZFP36
Column: Data_Sheet_1.docx-0-ACSF2
Caption: database and the previous studies (14, 29–31). The details of FRGs are shown in **Supplementary Table 1**  Click here for additional data file

Genes (14): ATG13, BECN1, BMAL1, CISD1, DUOX1, GCLC, GCLM, IDH1, MAPK1, NFE2L2, NOX1, PRKAA1, SESN2, VDAC2
Column: Data_Sheet_1.docx-0-ACSL4
Caption: database and the previous studies (14, 29–31). The details of FRGs are shown in **Supplementary Table 1**  Click here for additional data file

Genes (16): ATF4, ATG16L1, BID, CISD2, DUOX2, GABARAPL1, GPX4, GSS, IFNG, MAP1LC3A, NFS1, NOX3, PRKAA2, SLC3A2, TF, WIPI1
Column: Data_Sheet_1.docx-0-ACVR1B
Caption: database and the previous studies (14, 29–31). The details of FRGs are shown in **Supplementary Table 1**  Click here for additional data file

Genes (15): ATG3, BRD4, CDKN2A, EGFR, ENPP2, GABARAPL2, HELLS, HMGCR, MAPK3, NOX4, NQO1, RPL8, SLC40A1, TFR2, WIPI2
Column: Data_Sheet_1.docx-0-ALOX12B
Caption: database and the previous studies (14, 29–31). The details of FRGs are shown in **Supplementary Table 1**  Click here for additional data file

Genes (16): ATG4D, CA9, CARS1, CRYAB, EGLN2, FADS2, GLS2, HSF1, KEAP1, MAPK8, NOX5, OTUB1, SAT1, SLC7A11, TFRC, YY1AP1
Column: Data_Sheet_1.docx-0-ALOX12
Caption: database and the previous studies (14, 29–31). The details of FRGs are shown in **Supplementary Table 1**  Click here for additional data file

Genes (16): ATG5, CAV1, CDO1, ELAVL1, FANCD2, GOT1, HSPA5, KRAS, MAPK9, NRAS, PLIN2, PTGS2, SCP2, SQSTM1, TGFBR1, ZEB1
Column: Data_Sheet_1.docx-0-ALOX15B
Caption: database and the previous studies (14, 29–31). The details of FRGs are shown in **Supplementary Table 1**  Click here for additional data file

Genes (15): ACSL3, ATG7, CBS, CHAC1, EMC2, FDFT1, HIF1A, HSPB1, IREB2, MIOX, PANX1, PML, SIRT1, SRC, TLR4
Column: Data_Sheet_1.docx-0-ALOX15
Caption: database and the previous studies (14, 29–31). The details of FRGs are shown in **Supplementary Table 1**  Click here for additional data file

Genes (16): AIFM2, ATM, CD44, CS, EPAS1, FH, HILPDA, HSBP1, ISCU, LONP1, MT1G, PEBP1, PRDX6, SLC1A5, STAT3, TNFAIP3
Column: Data_Sheet_1.docx-0-ALOX5
Caption: database and the previous studies (14, 29–31). The details of FRGs are shown in **Supplementary Table 1**  Click here for additional data file

Genes (5): ACO1, ENPP2, MUC1, NRAS, ZFP36
Column: fmed-08-693959.nxml--Unnamed_0
Caption: the risk factors, and ACO1 is a protective factor for IPF prognosis (Figure 4C, **Table 1**)  Multivariate Cox regression analysis of the five FRGsACO1NRASENPP2MUC1ZFP36

Genes (243): ABCA13, ACP3, ADAMDEC1, ADGRF1, ADGRF5, ADORA2A, ADRB1, AGR2, AKAP14, ALAS2, ALDH1A3, ALK, AMDHD1, AMPD3, ANGPTL4, APOBEC3A, ASS1, ATOH8, B3GNT3, BAIAP2L1, BIK, BMP6, BNIPL, C1orf116, C9orf152, CAMK1G, CCL7, CCL8, CCN1, CCR3, CD177, CDC50B, CDH3, CEACAM5, CEACAM6, CEACAM7, CGN, CGNL1, CHI3L1, CHST15, CHST2, CLDN18, CLDN3, CLIC6, CMTM8, CNKSR1, CNN3, COL22A1, CRABP2, CSGALNACT1, CXCL14, CXCL17, CXCL8, CYP4B1, CYP4F3, DCDC2, DEFA3, DLG3, DMBT1, DNM3, DRC10, DSP, DUOX1, ECRG4, EFEMP1, EFR3B, EGR3, ELF3, ENO2, EOMES, ETNK2, ETV5, F2RL1, FERMT1, FFAR3, FGFR3, FJX1, FNBP1L, FOXA2, FOXQ1, FSTL1, FUT3, GAL, GALNT14, GALNT18, GAREM1, GKN2, GPR18, GPRC5A, GRAMD1C, GSDME, HGF, HIC1, HID1, HRH4, HRK, HS3ST2, HTRA1, ID1, IGFBP3, IL10, IL1R2, INHBB, IRAG1, IRX2, ITGB3, ITGB4, KANK1, KCNJ5, KCNK1, KCNMB4, KCNRG, KIR2DL4, KRT1, KRT17, KRT23, LAMA3, LAMC1, LCN2, LHFPL6, LIMCH1, LMO3, LTF, LY6D, MAL2, MALL, MAP2, MARCKSL1, MCTP2, MERTK, MET, MGAM, MISP, MLXIPL, MMP10, MMP12, MMP24, MMP7, MORN5, MTSS1, MUC21, MYO1D, MYO5C, NANOS3, NCKAP1, NKX2-1, NPNT, NPY5R, NUAK1, OAF, OLIG1, OR2W3, OR8G5, OVOL2, PADI1, PALM2AKAP2, PAWR, PDPN, PGF, PLA2G10, PLIN4, PLIN5, POMK, POU2AF1, PRDM8, PRODH, PROK2, PRSS23, PTGIR, PTPRF, PTPRK, PTPRN2, PZP, RAB25, RAB3D, RAB3IL1, RAI14, RBPMS, RHBDF1, RRAD, S100A12, S1PR3, SAMD3, SCEL, SCG5, SCHIP1, SCIN, SELENBP1, SETBP1, SFTA2, SFTPA1, SFTPB, SGCE, SGPP2, SH3D19, SIGLEC8, SLC24A3, SLC25A23, SLC27A2, SLC34A2, SLC43A1, SLC44A4, SLC6A14, SLC7A11, SLC7A5, SLCO4A1, SLPI, SMAD3, SOD3, SPTBN1, SRGAP1, SSTR2, ST6GALNAC1, STAB1, STEAP4, STRIP2, SUSD2, TACC2, TIMP3, TIMP4, TLCD3A, TM4SF1, TMC5, TMEM121, TMEM121B, TMEM139, TMEM154, TMEM25, TMEM98, TMPRSS7, TMT1B, TNFRSF11A, TNFSF15, TPST1, TRIM29, TTR, TUBB3, WDR86, WWC1, ZC3H12C, ZEB1, ZFR2, ZNF462
Column: Table_2.XLSX-TRAIN-0_3riskDiff-gene
Caption: risk-related DEGs identified in the training and validation group by using Wilcoxon's test, respectively (**Supplementary Table 3**)  Click here for additional data file

Genes (324): ABCA13, ABCB4, ACOX2, ACP3, ADGRA3, ADGRF1, ADGRF5, ADORA2A, AFAP1L1, AGR2, AJUBA, ALDH1A3, ALPL, AMPD3, ANK3, ANKEF1, ANXA3, AP1M2, AQP4, ASAP2, ASPRV1, ASS1, ATP2A3, ATP2C2, ATP6V0A4, B3GNT3, BCAS1, BIK, BMP2, BMP6, BNIPL, C1orf116, C1orf21, C9orf152, CABCOCO1, CAV1, CCL7, CCL8, CCN1, CCND1, CD93, CDC50B, CDH1, CEACAM16, CEACAM5, CEACAM6, CEACAM7, CFI, CGN, CHST15, CHST2, CHST9, CLDN18, CLDN3, CLDN4, CLIC6, CMTM2, CMTM8, CNKSR1, CNN3, CRB3, CRISPLD2, CTSE, CTTN, CXCL17, CXCL8, CYP2F1, CYP4B1, CYP4F3, DDAH1, DMBT1, DOK4, DOK7, DSP, DUOX1, DYSF, ECM1, EDN2, EFCAB10, EFEMP1, EGR3, EHF, ELF3, ELK3, ENAH, EPB41L4B, EPCAM, EPHX2, EPOP, ETNK2, EXPH5, F2RL1, F3, FA2H, FBLN5, FBXL13, FCAR, FERMT2, FFAR3, FGFBP1, FGFR3, FLRT3, FNBP1L, FOXQ1, FUT3, FZD6, GALNT14, GALNT5, GASK1B, GEM, GGT5, GHRL, GJA1, GKN2, GPR37L1, GPRC5A, GRAMD1C, GSDME, HID1, HS3ST1, HS3ST2, HS3ST3B1, HSD17B6, HTRA1, ID1, IL10, IL18R1, IL1R2, IL20RA, IRAG1, IRAK1BP1, IRX2, IRX3, ITGB3, ITGB4, KANK1, KCNJ15, KCNJ5, KCNK1, KCNS3, KIAA1671, KITLG, KLF5, KLK11, KRT23, KRT6A, KRT80, KRTAP24-1, LAMA3, LAMB3, LAMC1, LCN2, LHFPL6, LIMCH1, LIPH, LMO3, LMO7, LMTK1, LRIG3, LRRC70, LY6D, MAK, MAL2, MALL, MANSC1, MAOA, MAP2, MARCKSL1, MBOAT2, MEGF6, MERTK, MEST, MET, MMP24, MMP25, MMP7, MPO, MSLN, MSMB, MTSS1, MUC1, MUC21, MYBPH, MYO1D, MYO5C, NANOS3, NAV2, NCKAP1, NEDD4L, NEURL3, NINL, NKX2-1, NOTCH3, NR2F2, NT5E, NTN4, NTSR1, OAF, OLIG1, OVOL2, OXCT1, PALM2AKAP2, PARD3, PCDH20, PDPN, PEG10, PERP, PI3, PID1, PIGR, PKP3, PLA2G10, PLD6, PLIN5, PLS1, PLS3, PLXNC1, PON3, PPP1R14C, PRDM8, PROK2, PRR18, PRR5L, PRSS23, PRSS8, PTGIR, PTGS2, PTPRF, PTPRK, PTPRN2, PXDN, PZP, RAB15, RAB17, RAB25, RAB3D, RAB3IL1, RASEF, RASIP1, RGL1, RGL4, RHPN2, RIBC2, RRAD, RSPH14, S100A12, S100A14, S1PR1, S1PR3, SACK1E, SAG, SCEL, SELENBP1, SERPINB3, SERPINB4, SERTAD4, SFN, SFTA2, SFTPA1, SFTPB, SFTPD, SGCE, SGPP2, SH3D19, SH3RF1, SHE, SLC25A23, SLC27A2, SLC34A2, SLC44A3, SLC44A4, SLC6A9, SLC7A11, SLC7A5, SLCO4A1, SLPI, SMAD3, SMOX, SOD3, SOX21, SPINK5, SPRR2E, SRGAP1, SRPX, SSTR2, ST6GALNAC1, STAB1, STEAP4, STK32B, STYK1, SUSD2, TAC4, TACC2, TANC1, TCN1, TIMP3, TIMP4, TLCD3A, TM4SF1, TMEM125, TMEM132A, TMEM154, TMEM163, TMEM25, TMEM45A, TMEM45B, TMEM98, TMSB15B, TMT1B, TNFRSF11A, TNFSF15, TPST1, TREML2, TSPAN2, TSPAN8, TTR, TUBB3, UNC45B, VENTX, VSTM2L, WFDC2, WWC1, XYLT1, YAP1
Column: Table_2.XLSX-TEST-0_3riskDiff-gene
Caption: risk-related DEGs identified in the training and validation group by using Wilcoxon's test, respectively (**Supplementary Table 3**)  Click here for additional data file

Paper: PMC8520927
